Paper: PMC6481330
Gene lists read by software from the paper's tables and supplementary files (Rummagene). Names were converted to human gene symbols, whatever the organism studied; row order is not kept.

Column: oncotarget-10-2136-s004.xlsx-Dataset_Nx_exclusive_2-Unnamed_3
Caption: machinery of protein synthesis, we next quantified expression levels of ribosomal proteins (Figure 1D, **Supplementary Data 3**)
Genes (90): AGO2, AIFM2, ALG11, ATF6B, ATP6AP2, BMP2K, BUB1B, CANT1, CASZ1, CBR4, CCDC134, CCDC59, CCNT2, CD40, CDCA3, CDCA8, CEP44, CIAO2B, CIT, CLEC2B, CSNK1A1, DEGS1, DIMT1, EPB41L5, ERCC6, ESCO2, FBXL18, FGFBP1, FOSL2, GGA1, GTF2B, HJURP, HMGCR, IGSF8, IL17RA, INCENP, JMJD1C, KANK2, KIAA1191, KIFC1, KIRREL1, LENG8, LLGL1, LOXL2, MAGT1, MIB1, MINK1, MORC3, MTCL2, MTX3, NCOR2, NDUFB8, NRP2, ORC1, OTUD7B, PDLIM2, PHF1, PHF21A, PIBF1, PTTG1IP, RAI14, RBM7, RNF114, RPP38, RTCA, SACK1F, SAP30, SBNO1, SCNN1A, SETD2, SHOC2, SLC7A11, SP110, TASOR2, TENT2, TFAP4, TIMP3, TMEM106B, TMEM115, TNK2, TPBG, TREX1, TRPC4AP, UBE2C, UBP1, ULBP1, ZFC3H1, ZHX1, ZNF579, ZNF830

Column: oncotarget-10-2136-s006.xlsx-Dataset_HxExclusive_2-Unnamed_3; oncotarget-10-2136-s005.xlsx-Dataset_HxExclusive_2-Unnamed_3
Caption: and hypoxic A431 cells are presented in Figure 1B and 1C. A total of 347**5**
Genes (63): AAMP, ALDH1L2, ALDH3B1, ASCC3, ATF6B, ATG4B, BAZ2A, BUD13, C12orf57, CALCOCO2, CASP8, CCDC80, CDC42EP1, COXFA4, CYP1A1, DCAF7, DHRS1, ELF3, ERLEC1, ERRFI1, ESS2, ETV3, FHOD1, FUT3, FZD6, GOLPH3, GRB7, JUN, KDM3A, KDM6A, KIF22, KIF4A, LAMA5, LIN37, LRG1, MVK, NCOA3, NFATC2IP, NOTCH3, PCSK9, PHLPP1, POLG, REST, RPS6KA3, SLC1A4, SLC27A1, SLC6A8, SLC7A1, SPTY2D1, STC2, STX6, SYNE2, TIMM17A, TMEM131, TNRC18, TSPYL1, TTC17, VPS13D, YEATS2, YPEL5, ZNF106, ZNF395, ZNF787
